Paper: PMC11430347
Source: Rummagene, which extracts columns of genes from supplementary tables. Genes are given as human symbols even where the study used another organism, and not in the table's order.

Column: biomimetics-09-00576.nxml-Table_3-Functions
Genes (5): F3, F7, F2, ATP5PF, F5

Column: biomimetics-09-00576.nxml-Table_4-Function
Genes (5): F10, F9, F11, F8, F12

Column: biomimetics-09-00576.nxml-Table_10-Function; biomimetics-09-00576.nxml-Table_11-Function; biomimetics-09-00576.nxml-Table_12-Function
Genes (10): F7, F9, F12, F10, ATP5PF, F5, F8, F3, F11, F2
